Paper: PMC12041487
Gene lists read by software from the paper's tables and supplementary files (Rummagene). Names were converted to human gene symbols, whatever the organism studied; row order is not kept.

Column: 41467_2025_59207_MOESM6_ESM.xlsx-Figure_6B-Unnamed_2; 41467_2025_59207_MOESM6_ESM.xlsx-Figure_6B-Unnamed_7
Genes (6): C3, C5, C2, C6, C7, C4A
